Paper: PMC13716132
Gene lists read by software from the paper's tables and supplementary files (Rummagene). Names were converted to human gene symbols, whatever the organism studied; row order is not kept.

Column: SC-OLF-D6SC05377G-s001.pdf-0-S4
Genes (8): RPS27, RPS19, RPS29, RPS13, RPS21, RPS28, RPS23, RPS25
